Paper: PMC7931220
Gene lists read by software from the paper's tables and supplementary files (Rummagene). Names were converted to human gene symbols, whatever the organism studied; row order is not kept.

Column: FEB4-11-804.nxml--Primer_sequences_for_qRT_PCR
Caption: reagent (Invitrogen, CA, USA) according to the manufacturer's instructions. cDNA synthesis was performed with **1**  Primer sequences for RT‐PCR and ChIP‐PCRPSG1PSG2PSG3PSG4PSG5PSG6PSG7PSG8PSG9PSG11β‐actin
Genes (10): PSG3, PSG2, PSG8, PSG7, PSG11, PSG6, PSG4, PSG9, PSG1, PSG5
